Source: Rummagene, which extracts columns of genes from supplementary tables. Genes are given as human symbols even where the study used another organism, and not in the table's order.

Genes (16): ALCAM, FST, GAPDH, DGAT2, CYP1B1, CHI3L1, PLIN4, CIDEC, THRSP, RETSAT, SFRP4, HP, MFAP5, CHI3L2, SERPINE1, ACACB
Column: 9145452.f1.doc-0-Gene
Caption: Supplementary Table 1: primers used for quantitative real-time PCR analysis. Supplementary Table 2: the cell supernatant concentration of 8 different inflammatory factors and adipocytokines in OEG, V1, InG, and V2. Supplementary Figure 1: quantitative real-time PCR analysis of the expression levels of the marker genes of adipocyte in OEG, V1, InG, and V2. Supplementary Figure 2: volcano plot of gene expression changes. Supplementary Figure 3: the expression levels of 16 genes were validated by quantitative real-time PCR in OEG, V1, InG, and V2  Click here for additional data file

Paper: PMC6701328
